Paper: PMC12580864
Gene lists read by software from the paper's tables and supplementary files (Rummagene). Names were converted to human gene symbols, whatever the organism studied; row order is not kept.

Column: CAS-116-3160-s001.docx-3-Gene_Name
Genes (13): AGO1 AP3B1 APC BRAF CTNNB1 FBXW7 KRAS NRAS PIK3CA RPP30 SMAD4 TERT TP53
